Paper: PMC6676193
Source: Rummagene, which extracts columns of genes from supplementary tables. Genes are given as human symbols even where the study used another organism, and not in the table's order.

Column: Table_7.XLSX-Sheet1-Table_S7_FABIA-derived_DNA_methylation_gene-biochemical_metabolic_parameter_associations
Caption: covering 1,567 DNA methylation gene-biochemical/metabolic parameter associations, involving 153 genes and 211 biochemical/metabolic parameters (**Table S7**)  Click here for additional data file
Genes (142): COMMD9, SSBP3, SULT6B1, HNF1B, ATP6V0E2, KPNA1, FHIT, SLC16A14, LMO7, PLD1, SLC12A9, MYCBP2, CASQ2, MRE11, ZNF438, WBP2NL, ANO10, RNF220, WRAP73, CD59, RNF39, EEFSEC, UTP23, ZSCAN25, CRIM1, HHAT, XYLT1, ESR1, GRM6, METAP1, IL3, DRD4, PAX7, SCG5, HTRA4, TRIB1, SIL1, MAP3K5, PCDHGA1, AGRN, ARK2C, FBXO28, ZC3H12D, ARHGEF2, IFT38, NXN, WARS1, SDE2, MAD1L1, PRPF39, PRTN3, PRKCA, FXYD7, NRDE2, ABCA4, C10orf105, ASTN1, NID2, KIAA0319, CALHM6, TP73, KRT17, NECTIN4, PIWIL2, WDR46, HTR2A, AGTRAP, RAI1, CEL, CBX5, MICAL3, RIN2, PCDHGA3, LPCAT1, SCRIB, AQP2, IL17D, PSMG1, RUFY1, PPARGC1A, RABL6, CNGB3, CDC42EP3, HTR4, DAZAP1, EHD1, LHFPL2, ALK, NAV2, MCF2L, IL1R2, SNX29, ARID1B, SNRPN, TRIP6, ASPRV1, MS4A6A, TUSC2, HLA-DPB1, MYO10, PCDHGA2, FBRSL1, FLT3, NISCH, TBPL1, TMEM79, TRIM27, TNXB, DUSP29, KLHL42, TTC31, MT3, ZDHHC14, BTBD18, RETN, CCDC142, ATP1B1, PRRT1, MAP7, U2SURP, JAK3, SYCN, CDH23, SLC67A1, ETV6, KCNK10, RCVRN, MKS1, PLCL2, RNF135, PI16, TRIO, RPTOR, ZBTB10, CCDC112, PHOX2B, TMC1, ANKRD28, PRKAG2, ANKRD31, ACSS2, S100A9
